Gene lists read by software from the paper's tables and supplementary files (Rummagene). Names were converted to human gene symbols, whatever the organism studied; row order is not kept.

Genes (47): ANKRD34C ARF3 ASIC2 BCL11A CCDC136 CHRNA6 CNTN4 FAM81A GABRA1 GABRG3 GALNT17 GREM2 GRIN2A JPH1 KCNC1 KCNK9 L1CAM LRTM2 MYO16 NAPB NREP NXPH2 OLA1 PDE6C PDP1 RGS7 RGS8 RIPOR2 SCGN SEMA4F SEPTIN3 SGTB SLC2A13 SNCA SNCB SYT5 TARBP1 TBC1D30 TMEM35A TOMM70 TOX3 TRHDE VAMP4 WASF1 WIPF3 YEATS4 ZNF519
Column: 401_2024_2720_MOESM2_ESM.xlsx-Table_S1_Marker_Genes-Online_Resource_Table_1a_Differential_Expression_Markers

Genes (44): ATF6 BACH1 BNC2 CAP1 CCDC200 CCL3L3 CCL4 CDC42EP3 CDV3 CMTM7 CSNK2A2 DNAJC2 DNMBP DUSP2 FCGBP FCGR2A GCNT7 GPR65 GRB2 HLA-DMA IRAK2 ISG20L2 KCTD12 LCP1 MAFB MEF2C MFSD1 MLXIPL MSR1 MYO9B NPC2 OTUD1 PLEK RNF122 RPA2 SAT1 SELPLG SIGLEC10 STK38L TBC1D14 TM6SF1 TSPYL5 ZBTB21 ZFP36L2
Column: 401_2024_2720_MOESM2_ESM.xlsx-Table_S1_Marker_Genes-Unnamed_1

Genes (37): A2ML1 ACACB ACBD7 ADA ALDH1L1 AMOT ASAP2 CLDN12 DECR1 ENTREP1 EPHX2 FAM167A FGFRL1 GCDH GGACT GRAMD1C HRH1 IGSF1 IL33 KIF24 LRIG1 LSAMP MEIS2 NDUFAF6 NEK6 NTM PEX11A POU2F1 PTPN9 SARDH SCARA3 SLC13A5 SRPX TKT ZFHX2 ZNF81 ZNF98
Column: 401_2024_2720_MOESM2_ESM.xlsx-Table_S1_Marker_Genes-Unnamed_2

Genes (42): ABCG1 ADCY5 B3GNT7 BMP8B CACNG4 CDH19 CLDN11 CPPED1 CRADD CRYAB DIPK1A DPYD ERMN FAM219A FLNC FOLH1 GPSM2 KLRC3 LGR5 LRP2 LTN1 MEX3C MVB12B NIPAL4 PAPSS1 PDE6B PPP2R2A PRKCQ PTPRD SAP18 SERAC1 SH3D19 STK32A TCP11L2 TGFA TRIM59 TRIM62 TULP4 TYMS VSTM2B ZNF572 ZNF652
Column: 401_2024_2720_MOESM2_ESM.xlsx-Table_S1_Marker_Genes-Unnamed_3

Genes (41): ASPN CAV2 CCL19 CNN2 CSNK1G3 ERG ETS1 FZD10 GBP4 GRB10 IFI35 IFI6 IL6 KIRREL1 LAMA4 LRRC70 LXN MYLK2 MYO1C NFE2L1 NHSL2 OGN PARVB PPP1R10 PTGDR RUNDC3B SIK1 SLC6A6 SLC7A5 SOCS3 SYT15 TBX18 TEAD2 TES THSD4 TIE1 TTLL1 VAT1 YES1 ZBTB38 ZNF366
Column: 401_2024_2720_MOESM2_ESM.xlsx-Table_S1_Marker_Genes-Unnamed_4

Genes (282): AAAS AAGAB ABCE1 ABCF1 ABHD6 ADAM10 ADAM22 ADGRB3 AGL AKAP1 AKAP9 AMACR ANKRA2 ANKRD16 ANKRD18B APAF1 APEH ARAP1 ARHGAP1 ARHGAP33 ARHGEF10 ASAP1 ASPH ATG2B ATXN7 BBS4 BCKDK BCOR BCORL1 BOD1L1 BPTF BRSK2 C2CD5 C8orf34 CADPS CD2AP CDH10 CDK8 CEP170 CEP192 CEP290 CEP78 CFAP68 CLASP2 CLGN CLK4 CMPK1 CNPPD1 COIL COL11A2 COPS7A COQ6 COQ7 CPOX CTNND1 CTPS1 CZIB DAAM1 DCAF8 DCTN3 DDX20 DDX3Y DDX42 DENND6A DGKE DHX33 DHX36 DLST DMTN DMXL1 DOLPP1 DST DYNC2I1 DYRK1B ECI2 EDEM1 ELN ELP3 EP300 ESYT3 FAM149B1 FAM76A FBXO3 FBXO7 FECH FIP1L1 FLCN FLNB FRMPD3 G2E3 GABRG2 GAK GAPVD1 GEMIN6 GFPT2 GLMN GOLGA4 GRIN1 GTF2IRD1 HBS1L HECTD4 HEMK2 HID1 HIF1A HLTF HMG20A HMGB1 HNRNPA3 HNRNPDL HSF4 HSPH1 IFNLR1 IKBKB INTS4 INTS6 IQCJ-SCHIP1 ITGA3 ITPKC JKAMP KCNMA1 KDM6A KIF16B KIF21B KLHL3 KYAT3 LAMB1 LAMTOR3 LARS1 LGMN LIG1 LMTK1 LONRF1 LRRC45 MAGI1 MAP3K9 MAP4K3 MBTD1 ME2 MED4 MMP24 MMS19 MRPS18B MSI1 MSL3 MTCL1 MTX2 MTX3 MXRA8 MYOM1 NAA16 NAB2 NAV1 NAV2 NBEA NCAPD2 NCOA4 NEMF NOL11 NPAT NPR2 NRXN1 NUP58 ODF2L OPA1 OPHN1 OSBPL6 PAPOLG PCNT PEX19 PEX3 PIK3C3 PKN2 PLXND1 PM20D2 POLR3A PPARGC1B PPIL2 PPP3CA PRKAA1 PRPF40B PRRC2C RAB37 RAB8B RAPGEF5 RAPGEF6 RASL12 RBBP6 RBFOX1 RBM10 RBM5 RBMX RCE1 RICTOR RIF1 RNF149 RNF31 RPN2 RUFY2 RYR1 RYR2 SARS2 SCAP SDR16C5 SEC23A SEC23IP SEMA6A SERAC1 SETD4 SKIC3 SKP2 SLC12A2 SLC27A4 SLC6A6 SLC7A11 SLTM SMC5 SORBS2 SPEG SRSF3 SSBP3 SSBP4 STARD3NL SVOP SYNE1 SYNGAP1 SYNRG TAB3 TAF1 TARBP1 TBC1D24 TBC1D7 TDRD3 TERF1 TEX30 TIAM1 TIMM23 TMEM131 TNRC6A TNRC6B TRAPPC11 TRHDE TRIM33 TRIP11 TRIP4 TRPM2 TSPOAP1 TSR1 TTC17 TTC8 TTYH3 TUBE1 TXLNG TXNDC16 U2SURP UBP1 UNC80 UPF3B USP34 USPL1 VLDLR VPS13C VPS4B VWA8 WASHC4 WDR36 WDR43 WDR70 WSB1 XRRA1 YEATS2 ZC2HC1A ZC3H7A ZFYVE16 ZNF106 ZNF207 ZNF223 ZNF384 ZNF451 ZNF554 ZNF800 ZNF844 ZZZ3
Column: 401_2024_2720_MOESM2_ESM.xlsx-Table_S7_Cer_Cassette_Exons-Unnamed_1

Genes (35): BCOR CDK8 CLK4 COQ7 DHX33 EXOC1 FAM13B G2E3 GAK IL4R KNSTRN MSL3 MYO5C NOL11 NPAT NRXN3 NUP58 NVL ORC5 PAPOLG PEX3 RAB8B RBM5 RFWD3 RNF212 RRN3 SGSH SKIC3 SORBS2 TXLNG TXNDC16 U2SURP USP37 VAV3 ZNF471
Column: 401_2024_2720_MOESM2_ESM.xlsx-Table_S7_Cer_Cassette_Exons-Unnamed_7

Genes (79): ADGRB3 AKAP9 ANLN APAF1 ATG2B BCOR BOD1L1 BRSK2 C2CD5 CADPS2 CASKIN1 CEP170 CLASP2 COIL COL11A2 COQ7 DAAM1 DCAF8 DCTN3 DHX33 DST DYNC1LI1 EIF4ENIF1 FAM13B FLNB GAK GEMIN6 GFPT2 GOLGA4 HLTF HSPH1 IFT38 INTS6 ITGA3 KIF21B LAMB1 LARS1 LGMN LRRC45 MAGI1 MBTD1 MSI1 MSL3 NAB2 NOL11 NRXN1 NUP58 NVL PAPOLG PPFIA4 PPP2R3C PRRC2C RAB8B RASGRF1 RASL12 RBBP6 RBM5 RCE1 ROGDI RRN3 RYR2 SEC23IP SKP2 SLC12A9 SRPK3 SRSF5 SVOP SYNGAP1 TERF1 TMEM131 TTC17 TXLNG TXNDC16 UTP6 WDR70 ZC2HC1A ZC3H7A ZNF384 ZNF844
Column: 401_2024_2720_MOESM2_ESM.xlsx-Table_S7_Cer_Cassette_Exons-Unnamed_13

Genes (71): AAGAB ABCB6 AGL AKAP9 ANKRD16 ATP8B2 CACNA1B CARMIL3 CHPT1 CIBAR2 COQ9 CPOX CTC1 CYB5D2 DCAF16 EFR3A ELMO2 EPB41L5 FBXL6 FBXO42 GMCL1 GPR12 GSTA4 GTPBP1 HECTD4 HERC1 ING5 KAT2B LDLRAP1 LTV1 MAP3K14 MAP4K3 MED12 NAT14 NBPF3 NCOR2 NT5DC1 OPLAH ORC2 PEX1 PHTF1 PSAP RAP1GAP2 RECQL4 RFXAP RIF1 RNF126 RTF1 SIN3A SLC35B4 SMAD6 SPOCK1 SRRD STK10 STK4 STS TAB1 TIAM1 TMEM129 TPCN1 TRAPPC6B TTLL4 UCKL1 UXS1 VPS33B WDR19 ZBED11 ZDHHC11B ZIC5 ZNF25 ZNF26
Column: 401_2024_2720_MOESM2_ESM.xlsx-Table_S8_Cer_Cryptic_Splicing-Online_Resource_Table_8_Cryptic_Splicing

Genes (82): ABCC10 ABCE1 AGTPBP1 AK9 ANKHD1 AP3M2 ARIH1 ARPP21 BBS1 BICRAL BTBD2 CCDC82 CCPG1 CES2 CHPT1 CHRD CPNE6 CRIP2 CTC1 CYB5D2 DCAF16 DDX49 DHX33 DNAL1 EFR3A EHMT2 ELMO2 FAM204A GNAQ GPRC5B HCN3 HERC1 HSPH1 ICA1 IP6K2 IZUMO4 LIPT1 MAP4K3 MAP7 MEF2C NIPAL3 NME4 NUP85 P3H4 P4HA2 PHACTR4 PNPLA8 POGLUT2 POLG PPP2R3C PRKCSH PRPF39 R3HDM2 RFXAP RIF1 RNF157 SEMA6A SERPINB6 SLC35B4 SNW1 SPOCK1 STK10 TACC2 TCEANC TMEM185A TPCN1 TRIM69 TTYH1 TXNDC11 UBASH3B UBB UBE2D3 USP28 USP34 WDR17 WDR19 XPNPEP1 ZC2HC1A ZDHHC20 ZNF135 ZNF280D ZNF852
Column: 401_2024_2720_MOESM2_ESM.xlsx-Table_S8_Cer_Cryptic_Splicing-Unnamed_1

Paper: PMC11031479
